Paper: PMC11489351
Source: Rummagene, which extracts columns of genes from supplementary tables. Genes are given as human symbols even where the study used another organism, and not in the table's order.

Column: mmc4.xlsx-UpEIPA-DownNH4Cl-Gene_Name
Genes (47): YARS1, ZPR1, BEND6, ME1, VPS35L, MKRN2, FUCA2, ZFAND5, TEF, KCTD15, CA5B, SMOC2, SNX18, H1-0, CLIP4, SLC16A6, RIMKLB, ACP6, SPSB2, TFPI2, NUB1, NT5C, NAXD, PPP1R9A, PCMTD2, NKAP, ZNF239, PCYT1B, DTNBP1, PLEC, MAMSTR, PXN, SLC7A11, ZNF333, SLC45A4, PLEKHG4, DDX60L, STAT4, HSBP1L1, TMCO4, ICA1L, ST6GALNAC3, NR1D2, CCND1, MYEOV, SAMSN1, DXO

Column: mmc4.xlsx-DownEIPA-UpNH4Cl-Gene_Name
Genes (100): LDHA, CALML3, FGFR2, LY6K, PGK1, PLIN4, GPI, ZNF488, G3BP2, MDM2, TNFRSF10B, PGAM1, CEP250, TXNDC16, CD82, TPM2, RTN3, WWOX, EOGT, SLC71A2, LCE1E, NOTCH1, KANK3, PKM, FRMPD1, ITPR1, OSBPL3, LY6D, CCNK, PLOD2, ZFYVE16, EDN2, TP73, RIC3, ANK1, ACER2, RLF, PDK1, ZBTB7C, SLC36A4, CYP4F3, FBXW7, LCE1B, ATP1B3, E2F7, GAS7, DNAI3, ZC3H7A, TM7SF3, DYRK3, BTG2, DPY19L1, SCARB1, NCKIPSD, PRDM10, MAP2K6, DRAM1, TMTC3, PPM1D, NINJ1, STS, SLC39A6, TRPC4, BAX, GDF11, PIDD1, TCF19, CCDC88C, STEAP3, CD70, ANKRD65, RIC1, IL1RAP, RRM2B, NARF, CSRP2, CA9, BRSK2, LCE1C, POLG, IKBIP, XPC, RIMS4, RBFOX3, MARCHF3, CSPG4, MUC19, SESN1, SYTL2, SUGCT, PRRG4, HPS3, DPP6, POLH, TREM2, MGME1, CYP4F2, NCS1, CYSRT1, BLOC1S2

Column: mmc5.xlsx-GO_families-Unnamed_0; mmc5.xlsx-All-Unnamed_0
Genes (71): PLAUR, CKS2, GSN, CLIP1, SNRNP70, RUNX1, RAB10, ATP6V1E1, AP2B1, WARS1, PDGFB, PCNA, RAB8A, SLC25A1, IFNGR2, ACE, RXRB, GSPT1, GPX4, FYN, HSD11B2, ITGB5, MCF2, LSM6, RAB11B, KLF10, NCAM1, NF2, IMMP1L, MME, MAF, SEC22A, WEE1, SEPTIN2, CXCR4, FOSL2, MAP2K5, MDK, ING1, RRAS2, RASA1, CAP1, MYB, GNG7, CCND1, GATA6, GADD45A, KIF4A, LGALS3, SOS2, FOXA2, PIP4K2A, SEMA3C, HK2, CDC25A, ACAT2, PFKFB2, PTPRE, PRDX1, PKM, FEN1, F2RL1, CR2, DDIT3, LDHA, POLR2A, TNFAIP2, TYMP, FARSA, POLR3A, TLE1

Column: mmc5.xlsx-Match-Unnamed_0
Genes (43): WARS1, PFKFB2, LDHA, PDGFB, ING1, MAF, NF2, FEN1, CCND1, IFNGR2, PTPRE, AP2B1, NCAM1, SNRNP70, CAP1, FARSA, PCNA, TLE1, TNFAIP2, MDK, FYN, FOXA2, LSM6, GSN, SEMA3C, SEC22A, RAB10, LGALS3, IMMP1L, CLIP1, RUNX1, HSD11B2, SOS2, KLF10, PLAUR, PIP4K2A, RASA1, GPX4, PRDX1, CDC25A, MYB, DDIT3, CKS2

Column: mmc5.xlsx-Mismatch-
Genes (28): RRAS2, PKM, POLR2A, F2RL1, KIF4A, POLR3A, CR2, SLC25A1, WEE1, CXCR4, ITGB5, ACAT2, MCF2, ATP6V1E1, ACE, FOSL2, TYMP, GATA6, GSPT1, GNG7, RAB11B, HK2, MAP2K5, MME, RXRB, GADD45A, RAB8A, SEPTIN2

Column: mmc7.xlsx-TF_Analysis-Transcription_Factors
Genes (387): ARID3A, NAB2, MRTFA, E2F2, TFEB, SMAD3, NKX6-3, ZBTB24, KLF3, IRX3, HES5, HBP1, PAX8, OTX1, WT1, FOXO1, TFAP2B, SATB1, MEIS2, PER2, NR1I2, NR3C2, SOX21, HOXB9, ZFHX4, HIC1, ARNT, CREB3L2, OTX2, KLF2, MAFG, TAF3, NR3C1, GRHL2, IRF3, KLF8, CREB3L1, NPAS4, ZNF768, NR0B2, KLF13, KLF9, FOXC1, BACH1, TBX3, SIX1, PRDM14, HSF1, CUX1, SOX11, MAZ, PBX1, CBFA2T2, FOXP3, ZNF335, BCLAF1, CARF, KLF17, RORA, ETV5, GBX2, VDR, E2F3, ZKSCAN3, USF2, RBPJL, MITF, RARA, TFCP2L1, FOXF1, SP2, ZIC3, MESP1, NRF1, TCF4, ARNT2, ZSCAN10, SP1, SOX6, CIC, STAT6, PRDM5, ZNF32, GFI1, AIRE, MEF2A, NONO, ELF5, BTF3, PAX7, FOXC2, SOX17, JARID2, HEY2, BTG2, SF1, TWIST2, FOXD3, MLXIP, NR4A2, NR4A1, SOX4, ZNF202, DMRT1, ELF3, HOXD3, RUNX3, MTF1, FOXK1, CRY1, NR6A1, IRF7, MLX, TCF21, FOXO3, E2F8, NANOG, PPARG, NFIX, SHOX2, MEIS1, TBX2, LMO2, HOXC8, BHLHE41, TRPS1, ZBED2, HOXB7, JUN, IRF9, RFX6, HMGA2, NFE2L1, MECOM, NFE2L3, KLF5, NFYB, ETV1, PBX2, FOXM1, SPIB, CLOCK, SPDEF, NFIA, HSF2, DUX4, HOXC11, OVOL2, ZNF207, RXRB, HMGB2, HOXC6, FOXP4, STAT2, THAP1, SALL4, HINFP, E4F1, MYOD1, MED1, ZBTB20, HOXA13, NKX3-2, TWIST1, SATB2, AHR, IRF6, HEY1, THAP11, HOXB8, NR0B1, PKNOX1, OLIG2, DACH1, JDP2, NACC2, MEF2D, CREB3, LHX3, PAX6, LHX2, BACH2, CDX2, SRF, BCL11B, SALL2, TEAD2, E2F4, NFIB, ARHGAP24, HES1, ZNF711, CUX2, XBP1, TCF12, TEAD3, IRF8, LYL1, ZBED6, MEF2C, EBF1, TAL1, FUBP3, TAF2, E2F6, HOXA10, CNBP, REST, KLF7, PTF1A, HSF4, DLX3, SPI1, YBX3, NFIL3, E2F7, TBX1, FOXN3, ETV4, HOXC9, NFYA, PAX1, ZBTB16, PEG3, IRF1, ZNF652, TFAP4, NKX2-1, HOXB4, TEAD4, ELF1, E2F1, MYOG, NFIC, GATA1, EBF4, SIX2, ZEB1, TFAM, ZFX, EGFR, SNAI2, BARX2, USF1, IRF4, KLF14, KLF4, TBP, FEZF2, MTA1, TCF3, MNT, TLX1, HOXA4, GLIS3, VSX2, ZNF516, MLLT1, RREB1, HAND2, FOXE1, PPARA, CTCF, SOX15, FOXP1, STOX1, GFI1B, STAT4, MXD3, GRHL3, TFCP2, ZNF281, EGR1, TBX5, HOXA9, TFE3, POU3F4, STAT5B, SPZ1, LBX1, IRF5, ATOH1, ZNF143, ETS2, YY1, ZNF350, TEAD1, HIF1A, LMX1A, ZIC4, BARX1, SMAD5, RFX7, KLF15, BATF, MYC, CRX, SOX3, RXRA, STAT3, LMX1B, ETS1, TBX20, PATZ1, ZBTB2, IRF2, RUNX2, KLF10, CITED2, ZIC2, FOXK2, UBTF, HOXA5, HOXB13, IKZF4, RARG, DBP, ZNF304, ZNF750, GCM1, GTF2B, SOX10, GTF2I, NRL, PAX5, TAF1, HMX1, NFYC, AEBP1, BMAL1, STAT5A, DMTF1, ADNP, GTF2IRD1, NR5A2, RXRG, MYRF, SOX2, ZNF322, BPTF, FLI1, CTCFL, ETV3, STAT1, TBX21, ZNF217, EHF, ERF, EGR3, YBX1, PRDM16, SP3, ZNF154, E2F5, ID2, VEZF1, CREB1, SOX9, SMAD1, SMAD2, NR2C2, HOXA2, NR1H4, HMGB1, SP4, ZNF528, EPAS1, CXXC1, ZNF263, ZHX2, FOXO4, SOX5, NPAS2, ETV2, BHLHA15, SNAI1, KLF6, FOXP2, ZNF148, TAF12, NR2F1, CREB3L3, ERG, FOXG1, PROX1, SMAD4, TAF6

Column: mmc7.xlsx-TF_Analysis-Unnamed_9
Genes (263): ZBTB33, SP4, ZNF528, IRF6, NR4A2, UBTF, GATA6, HSF1, BNC2, BACH2, THAP1, TEAD3, EHF, LEF1, BHLHE41, ZNF335, SALL2, YBX1, TFEB, THRB, GABPA, MAFG, GTF2I, PAX8, DLX4, YY1, ARID3A, KLF7, CNBP, ESRRB, IRF5, ZFX, HNF4G, IRF7, MECOM, CUX1, TAF3, SRF, RELB, PHB1, NFYB, NKX3-2, ATF5, JUN, YBX3, MZF1, SOX9, KLF13, MEF2D, RXRA, E2F4, E2F6, SOX6, DMTF1, NPAS2, BHLHE40, RARG, LHX3, TWIST2, NR2C2, USF2, TP73, NRL, MLXIPL, RARA, CEBPB, E2F8, ZNF143, EPAS1, CXXC1, FOSL2, MLX, NFE2L3, GTF2IRD1, TCF3, ZNF207, NR1D1, ZNF263, ETV5, THAP11, SMAD1, HMGB1, EOMES, NKX6-1, ZNF32, TGIF1, PROX1, HSF2, XBP1, HSF4, CREB3, ZBTB46, AFF4, MYBL2, SP6, STAT2, PER2, NR4A1, ATF4, SREBF2, PPARA, ZBTB24, CTCF, FOXO3, ZNF274, BACH1, HIF1A, TFE3, TFDP1, MEN1, RORA, NR1H2, MEF2A, CREB3L2, STAT6, GTF2E1, MYC, HHEX, JARID2, KLF3, TAF10, NFATC1, HBP1, TFAP4, EGR3, TEAD4, FOXM1, ZNF281, KLF2, PRDM1, PTTG1, NFE2, FOXC1, EBF4, CIC, GTF2A1, USF1, JUNB, NR2F2, RBPJ, GLIS3, E2F5, GATA2, SNAI1, KLF6, SHOX2, NFE2L1, RREB1, MEIS2, STAT5A, MAFF, NFYA, SIX2, NR2F1, NKX2-5, EGR1, ELK3, KLF9, SMAD5, BCLAF1, MYRF, JUND, NOTCH1, REST, JDP2, ISL1, NR1D2, NFIL3, BMAL1, PPARD, NRF1, CBFB, NFATC2, FOXA2, HEY1, ZBTB20, STAT4, PATZ1, E2F7, BTF3, POU5F1, ZNF516, MYB, HOXA2, E2F2, STAT1, GFI1, NAB2, LHX2, ETV7, CEBPA, FLI1, TFAP2C, TBP, SMAD2, HOXA9, STAT5B, ZHX2, EGR2, NFKB2, E2F1, TSC22D3, HMGB2, MXD3, LMO2, NFIB, TBX2, TEAD2, OSR1, ELF3, NONO, ZBTB16, TFCP2, SOX4, MAF, MLXIP, CARF, RUNX1, ZNF202, TFAM, NACC1, FOSB, SNAI2, PA2G4, SREBF1, CRY1, RELA, ILF3, FOXO4, MNT, KLF15, ZNF350, KLF11, HMGA2, CREB1, ZNF217, CBFA2T2, ARNT2, RXRB, ZIC2, KLF10, FOXQ1, DDIT3, ETV4, HIC1, KLF4, TCF7L2, GLI2, SMAD3, MAFK, POU2F1, ZNF768, ATF3, MTA1, FOS, KLF8, CITED2, MXD1, PRDM5, LMX1B, BTG2, ZBTB2, TCFL5

Column: mmc7.xlsx-TF_Analysis-Not_In_Dataset-Transcription_Factors-Not_In_Dataset
Genes (206): HES1, VDR, HOXB9, IRF9, ZIC3, WT1, RBPJL, TAF12, MITF, ETV2, ZNF154, IRF1, FOXF1, ZNF304, IRF3, TAF2, TCF21, SALL4, TBX20, DMRT1, PRDM14, CLOCK, SOX21, ZEB1, NR1H4, TLX1, BCL11B, ETS2, SATB2, TBX21, TCF4, TBX3, HOXA4, FOXK2, BPTF, ZIC4, NR1I2, BHLHA15, OVOL2, TAF6, AEBP1, HOXC9, FOXE1, HOXB13, ZNF711, PEG3, MEIS1, GFI1B, TWIST1, EBF1, NFIC, DACH1, TAF1, ETV1, ARNT, ETS1, CUX2, BARX1, SPZ1, FEZF2, LYL1, PAX7, MESP1, PAX6, MEF2C, ZNF750, NFIX, SIX1, SOX10, NR6A1, LMX1A, EGFR, VSX2, SOX15, FUBP3, HAND2, FOXP2, GRHL3, GRHL2, IKZF4, SPIB, ATOH1, HOXA13, CTCFL, MTF1, HOXC6, HOXB8, IRF2, TFAP2B, BATF, E2F3, MYOD1, MYOG, NANOG, NKX6-3, SPI1, NPAS4, NFYC, HOXD3, MED1, ELF1, NR3C1, TCF12, MRTFA, IRF8, NKX2-1, TBX5, GCM1, ERG, FOXC2, NR0B2, KLF5, FOXK1, FOXP3, HOXA10, TEAD1, DBP, HOXC11, RXRG, RUNX3, GTF2B, TBX1, CREB3L1, SP1, ZFHX4, PBX2, HOXB7, FOXN3, TFCP2L1, SOX3, PPARG, GBX2, RFX6, SOX5, E4F1, DUX4, STAT3, ELF5, OTX2, MAZ, POU3F4, PBX1, ADNP, NR5A2, PTF1A, SP3, AHR, SATB1, PAX1, GATA1, FOXG1, CRX, ZBED2, TRPS1, HMX1, FOXO1, AIRE, ID2, RUNX2, HOXB4, SOX11, TAL1, RFX7, ZNF322, SMAD4, NACC2, PKNOX1, KLF17, HES5, OTX1, LBX1, MLLT1, DLX3, VEZF1, CDX2, FOXD3, KLF14, BARX2, STOX1, SPDEF, HOXA5, HINFP, OLIG2, IRF4, ERF, HOXC8, ZKSCAN3, IRX3, FOXP1, ZSCAN10, SOX17, NR3C2, SOX2, NFIA, ZNF652, SF1, ETV3, ZBED6, ZNF148, PAX5, NR0B1, FOXP4, PRDM16, HEY2, CREB3L3, SP2

Column: mmc9.xlsx-Comp_Persi_Romero-Gene_name
Genes (506): NDUFS3, PANK2, B3GNT8, SRM, NOS3, AGL, ALDH18A1, MVK, CA12, MT-ND2, ENPP1, PLD1, COASY, CKB, PGLS, ACAD8, PDE4A, TK1, PI4K2A, ARSB, SGPL1, UCK2, GALNT6, TST, PGP, MDH1, PYGL, DGKI, AOX1, IMPA2, DHODH, BCAT2, KYNU, HIBADH, GPI, FLAD1, CA5B, DGKZ, CAT, BLVRA, ENO1, ST6GALNAC2, NT5E, SPCS3, B4GALT3, P4HA1, SULT1A2, GPX4, FH, RBKS, FUCA1, UQCRFS1, MTMR3, GAPDH, GAA, ATP1A1, PLCD1, ACSL3, PTS, HMGCS1, PLCB2, SGSH, PLA2G4A, GBE1, FDPS, SPTLC2, PFAS, UAP1L1, ST3GAL1, HMGCR, CA2, PRDX1, PGD, NAGK, PRPS1, PCYT2, MGAM, GPD1, PEMT, DHCR7, ADCY9, COQ2, ALDH7A1, COQ3, RDH11, GLDC, FADS1, MTHFD2, APRT, PLD2, HS3ST3A1, PTDSS1, LDHA, PLCB4, NME7, MAT2A, HSD17B7, PIGW, HSD17B8, ETNK1, PIGL, ECH1, ACYP2, PGK1, ACSL1, ALAS1, ALDH1A2, AMD1, GFPT1, SPCS2, ECHS1, OGDH, AASS, B3GNT3, PPA2, IDI1, PRPS2, AMPD2, GYG1, MAN2B1, AOC2, AK1, CHST2, RPE, RDH13, DNMT3A, LTC4S, SLC27A2, QDPR, PLA2G6, PIP5K1C, PDE8A, UST, HK1, CHST11, GNPNAT1, DNMT1, SCD, IDH3B, PFKM, PIK3CA, ODC1, ITPKA, PANK4, AGA, NMNAT1, PSAT1, MPI, CES2, ACAD9, ALAD, CDO1, CDIPT, CA3, MANBA, EHMT2, GALNS, ENTPD5, COMT, GMPS, AHCY, DCK, NDUFS1, B3GAT2, GNS, SLC27A1, HSD17B2, ALDH1B1, PIGV, CHPF, AACS, LIPG, ALDH3A2, NNMT, MGAT4B, AGPAT2, SYNJ1, GLB1, ME1, NADSYN1, ARSA, FDFT1, PFKFB3, GART, PDHB, ST6GALNAC3, ALG3, OPLAH, GLO1, XYLT2, PRDX3, PMM1, ATIC, GK, XDH, HLCS, IMPDH2, DGKE, DUOX1, PLCG2, ALPP, NSDHL, PAPSS2, MOGS, IDH3A, UGP2, ALDH3B1, PLOD3, SULT1E1, CPOX, ACAA1, SUV39H1, RPIA, B3GALNT1, DTYMK, SHMT2, DCTD, ACO1, HSD11B2, UROS, AGPAT4, NUDT9, FAH, GNE, DUOX2, RRM1, MTHFD1, MTHFS, CRLS1, MAN1B1, PLOD2, PAPSS1, DOT1L, GNPDA1, ACSS1, HMBS, ETFDH, PPAT, PGM1, P4HB, ENTPD3, INPP4B, CDS2, GYS1, ADCY6, CBS, HIBCH, NAGS, GATM, PDE2A, MPO, HS6ST1, CSGALNACT2, ENGASE, B4GALNT1, PDE5A, GUCY2D, GALNT14, PDHA1, PCCB, TGDS, CA9, ME2, CRAT, ALG5, AGPS, AK2, PMM2, HS3ST3B1, COQ6, ATP2B4, TH, GBA1, CSGALNACT1, DGKG, GSR, PHGDH, ASL, CBR1, G6PD, ADCY3, TK2, GCNT2, DGKQ, HAS3, TXNRD2, CAD, DEGS1, SAT2, GAD1, B3GAT3, PIGC, HAS2, FUT3, GALNT11, FUT1, HSD3B7, TPI1, UAP1, SPHK2, GPD2, PPOX, GCNT3, NT5M, MGLL, IDH1, AHCYL2, OCRL, GCLC, FUCA2, GLCE, B4GALT1, MTHFR, GPAM, XYLB, ATP2B1, ACOT2, SUCLA2, DLD, ALG1, PLOD1, ESD, ITPKC, MGAT4A, MCAT, NT5C2, ACO2, ENTPD4, UMPS, CYP4F3, STS, EHHADH, PFKFB2, SOD2, PLCD3, ADCY7, SORD, PTDSS2, KHK, PPCS, ALOX15B, PIGO, RFK, PYCR1, ST3GAL5, PTGS1, ACP1, ACAD10, B4GALT2, ACAT1, SDR16C5, MVD, ACACB, ISYNA1, SUCLG1, DCXR, TXNRD1, GGCT, GALNT1, G6PC3, CHST12, ST6GALNAC5, ENO2, PFKFB4, PIGA, ALOX12B, GSTZ1, SULT1A1, HK2, DOLPP1, AKR1C1, PTGES2, PGM2, P4HA2, PYGB, AADAT, IDUA, SDHB, AK7, DLAT, MDH2, SPR, GMPR, EHMT1, CHPT1, PANK1, GMPPB, MLYCD, TKT, PHYH, CHST7, PCK2, ATP6V1A, PCYT1A, ALDH6A1, GALNT7, ST3GAL6, MTHFD2L, ASAH1, HS3ST1, HS6ST2, MT-CO1, MTR, ACADSB, ABCB4, SOD1, NT5C, B3GALT4, DGKA, PDE3B, PIGN, MGST3, IDH2, HMOX2, GCNT1, CYP27A1, CEPT1, BPNT1, SEPHS1, GCAT, PPA1, ENTPD2, HAGH, HMGCL, CYP4F2, SMS, RRM2, PANK3, SLC27A3, GLA, SLC27A5, PTGS2, SPCS1, HSD11B1, NUDT5, PAFAH1B3, TYMS, PDE3A, DGKD, INPP4A, CHKA, MCCC2, PIGQ, AMPD3, GGH, A4GALT, GSS, ACOX1, ACSS2, GOT2, DHFR, DUT, HMOX1, PIK3CD, CYBRD1, RDH14, MAOB, CS, AUH, PMVK, FADS2, BDH1, SUV39H2, ACLY, GPT2, BAAT, IMPDH1, PGAM1, ACYP1, HPRT1, LSS, CROT, GLS, ANPEP, AGPAT5, PCYT1B, MAN2A2, GUSB, UPP1, ACP2, HKDC1, ACAT2, AMY2B, GCNT4, ACOT8, BLVRB, PLCH2, CDA, SUCLG2, TM7SF2, VNN1, NEU1, AHCYL1, H6PD, IMPA1, SLC27A4, B4GALT7, FASN, PAFAH2, DPYD, C1GALT1, PC, GALK1, NADK, PISD, PIGH

Column: mmc9.xlsx-Double_Match-Gene_name
Genes (13): ALDH18A1, PFAS, IDH3A, STS, PGK1, ST6GALNAC3, FUCA2, GPI, CYP4F3, CYP4F2, PCYT1B, PLOD2, CA9

Column: mmc9.xlsx-Double_Mismatch-Gene_name
Genes (20): MVK, DGKZ, HMGCL, ME1, NEU1, CA5B, PGAM1, HAGH, HMGCR, DGKA, HSD17B2, NADSYN1, GCNT3, GALNS, LSS, CES2, ARSA, ALOX12B, MANBA, ASAH1
